Paper: PMC5112979
Gene lists read by software from the paper's tables and supplementary files (Rummagene). Names were converted to human gene symbols, whatever the organism studied; row order is not kept.

Column: pone.0166626.s007.xlsx-Sheet1-Supplemental_Table_2_Primer_sets_for_qRT-PCR
Caption: and -low human lung cancer cell lines was confirmed by qRT-PCR (Fig 6B and **S2 Table**)  Primer sets for qRT-PCR.(XLSX)  Click here for additional data file
Genes (12): ACTB, ANXA3, CDA, FBXL13, MST1R, RAC2, RAET1E, SH3KBP1, TGFB1, TNFAIP8, TRIP6, VAV1
